Gene lists read by software from the paper's tables and supplementary files (Rummagene). Names were converted to human gene symbols, whatever the organism studied; row order is not kept.

Genes (5): RPS13 RPS15 RPS16 RPS17 RPS18
Column: Supplementary_file_1.pdf-7-Unnamed_0

Genes (5): RPS19 RPS20 RPS21 RPS23 RPS24
Column: Supplementary_file_1.pdf-8-Unnamed_0

Genes (6): FAU RPS25 RPS26 RPS27 RPS28 RPS29
Column: Supplementary_file_1.pdf-9-Unnamed_0

Paper: PMC13736733
